Paper: PMC4390499
Gene lists read by software from the paper's tables and supplementary files (Rummagene). Names were converted to human gene symbols, whatever the organism studied; row order is not kept.

Column: v1.xml-Table_1-Primer
Genes (5): ACTB CD14 LY96 NOS2 TLR4
